Paper: PMC11134849
Source: Rummagene, which extracts columns of genes from supplementary tables. Genes are given as human symbols even where the study used another organism, and not in the table's order.

Column: mmc5.xlsx-global_SARSCoV2_net_increased_0-Unnamed_1
Genes (1316): ETS2, GTF2H2, ACACA, CNOT6L, RIPK1, PIM3, RPL10, MKNK2, ILK, ASPH, SRSF1, AURKA, OGT, SMARCA4, FGFR4, UBASH3B, DVL2, PRKACB, WNK1, BRD1, DYNLL2, PRKCG, CSTF2, ZC3H13, MKNK1, IGF2, DAPK2, NPM1, PIP4K2A, DDX50, CCDC6, APP, RAC1, RBM4, RPL27, ODF2, ULK2, GMNN, HAUS8, SKA3, RAD1, SCLT1, C9orf72, CBL, H1-4, NUP107, BTK, TEX10, EIF4A2, PSMB9, CDH2, TIMM44, STK26, KDM5C, PRKAR1B, AKAP8L, SUPT3H, SNRNP40, BAG3, CCNE2, EPRS1, ELOC, BRCC3, CEP290, ARHGAP21, SFPQ, TOP2B, CSNK2A2, KIF13B, PSMA7, ORC3, NCOR2, MBNL3, TAF12, CLASP1, RBBP7, NEK4, DBN1, ITK, AURKB, KIF11, TBP, PAIP1, PASK, SSRP1, FOXP3, PSMA4, CDK16, PRP4K, EZH2, DPY30, H1-5, RAD21, EIF4ENIF1, PRKCI, CASP8AP2, PPP1R2, TRPS1, XRCC5, SRRM4, SUPT16H, CD2AP, TP53, TNF, PIK3R4, RARB, IGF2BP3, NUP35, BICD2, THOC5, FAM53C, SMG7, MAP4, PRKD2, UTP11, CD28, LAMTOR2, ARAF, FLNA, MERTK, PKMYT1, POU2F1, FKBP1A, CDT1, GTF2H2C, CENPE, EPHB6, PRKCD, PSMB3, ABL1, SRPK2, MAP2K3, VRK2, PAF1, SF3B4, RUNX1, PHLDB2, IGF1, SS18, PPP1R12A, RAF1, RIPK2, SCYL2, FXR2, CETN2, MAP4K2, RBMX2, MAP3K3, MCM6, MTDH, PTPN1, NFE2, GABPA, CCNT1, PLAGL2, LMNA, CKS2, NSRP1, RACGAP1, EEF1B2, C2CD5, EIF2AK2, PPP1R9A, MAP3K1, HNRNPK, LAMTOR4, MAPKAPK2, CUL4B, PCBP1, MAPT, PRKRA, SNRPA, MAP2K2, SPEN, APLNR, HCK, PSMD1, H1-6, CREBBP, EEF2K, EXOSC1, NUMA1, BAG4, NELFA, HSPBP1, CNOT6, MYBBP1A, DAZL, KRT8, PRKAG1, RFC5, EPS8, SHC1, EPHB1, MARK1, VPS26A, CDC42, NOP56, NUP160, EIF1AY, TAB2, EIF4E, PDLIM3, CREB1, ROR1, EDN1, MEPCE, TLK1, DNMT3B, MAPKAPK3, RAD50, IRAK2, TRA2A, DYNLL1, PSMB4, CLSPN, RPS20, RAD17, MAF, CARD11, CDK20, ARRB1, GIGYF2, RUVBL1, UTP15, FGFR1, FOXK1, CHEK2, ANXA1, HDAC10, SNRNP200, SYNPO, SRFBP1, H1-3, MAP3K2, POLB, ZC3H7B, HSPA1A, IKBKB, PSMD6, ELL3, SCYL1, MAPK9, CLK4, ING5, TTN, SP3, PAGR1, HCLS1, MAP3K10, PAK2, LIG3, HNRNPD, SGF29, SUMO2, MAP3K8, PRKACG, SHROOM3, ORC2, RPS6KA2, RHOA, ERBB3, GTF2H4, MBD2, BMX, H2AC11, MATR3, CHD3, TJP2, NINL, PCNA, USF2, TNK2, ERBIN, BRSK1, SF3B2, CAMK4, AXIN1, ABRAXAS1, RNF169, FANCI, YWHAB, ACACB, PUF60, NFYC, STRADB, ASF1B, PSMD14, BAG2, KIFC1, SPTB, ELAVL1, EEF1G, TAL1, STX18, BPTF, FOXE1, RNPS1, BMP2K, TEAD2, FLCN, HSF1, ATM, DCTN1, EGFR, SENP3, GFI1, FES, ING4, WAPL, PCNT, SHANK3, HNRNPH3, NRK, PFKL, EIF4A3, RPS6KA1, RPL7, RPS24, KRT25, ARID4A, MAP2K6, MAPK14, TDRD3, CNOT3, HDAC7, MAP3K5, PCBD1, WNK4, IRF2, CASC3, MAP4K3, CNOT11, UPF2, TRIM28, SRRM1, WEE1, USP14, PDCD4, ARHGAP35, ZNF638, MARK2, SF3B1, TCAP, ATR, H4C1, ANKRD1, PTK6, HIPK4, SMG9, CEP170, BIRC3, ATP13A2, SH3KBP1, CDK8, STK3, MRE11, ESR2, CDK10, MED20, DUSP1, DDX41, NUP37, TESK2, DISC1, JUN, MTA3, CDCA5, SF3B6, PRKAG3, CDC6, GRB2, NFIC, PIWIL1, ATXN2, SMC2, FOXL2, HNRNPUL1, RAMAC, CSNK1E, WDR5, EIF2AK3, ENSA, MAP3K4, RELA, DYNC1LI2, PRKCZ, UPF3A, CAMK2D, YBX1, APC, PBK, TADA2B, MAPK10, SMARCA2, CDKN2A, COPS8, NEK11, EIF4EBP1, KAT6A, CAMKK2, RMI2, CSK, BABAM2, TPM3, ATG13, TESK1, NDC80, NBN, POLR2J, CSNK2A3, MAPK1, MYLK3, SMG1, SMC3, NUCLEOLIN, PSMA2, ALK, TAF9B, SRC, VPS26B, CDK7, EPHA1, LIG1, MAP4K4, TIMELESS, TXNL4A, CSNK1G3, CAB39, RARA, DNAJB1, NUP43, ERRFI1, CDH1, NIPBL, STK24, WASF3, ASH2L, NLK, RPS11, DYNC1H1, IRS1, RTF1, RPTOR, FRK, BRMS1, MYO5C, MDM4, TICRR, PRPF4, KAT2B, ELK4, RAPGEF1, STK36, MELK, EP300, SLTM, FOSL2, BRCA1, SND1, MEAF6, CBX6, CCAR2, MAP1B, RPL14, CCNB1, GLYR1, ARID1A, RBBP5, TAF5, AKT1, ZNF264, FLT3, H2AC12, GSK3B, RBM10, NTN1, MYO18A, IFT54, TEAD1, CNOT2, RPL34, EREG, MARK3, TMOD1, CDK14, FUS, ETS1, ACTR8, TADA1, PRKDC, MAGI2, TRAF7, ROCK2, DDX17, PML, U2AF1, MAP3K21, MET, CHUK, AXL, IRF3, MED26, GTF3C5, RRP1B, PSMD3, ERBB4, ZWINT, PSMD7, RERE, H2AX, OPTN, POLR2A, PDGFRB, AKAP13, CAMK2G, RBM4B, NR1D2, H2AC14, RBX1, SLAIN2, POLR2G, ACTR5, CDK12, TXK, HGF, RAB3IP, BAIAP2L1, ELL, MASTL, CEBPZ, AFDN, TAOK3, PRKAR2A, PSMD4, PSPC1, MECP2, DAXX, DDX3X, CTTN, CCNE1, PDE4D, WRN, GATA1, PTH, H1-2, KPNB1, IRAK4, NUP98, NOL11, TRAF2, CDC37, PSMC1, CFL1, RYR2, SEC22B, SMARCC1, CSNK2B, RICTOR, MAPK13, TRIM34, TADA3, TBC1D5, NEK6, FYN, CNOT12, UTP4, MAST2, CDK3, FUBP3, OXSR1, MACF1, NELFB, VAMP2, E2F1, DEK, NADK, NUP85, WASF1, SYK, TEC, NCOR1, SOX9, PTEN, VCL, RPS6KA4, SRSF6, MTOR, BAZ2A, ANXA2, CAMKK1, STAG2, NCOA3, STK25, LMTK1, HIRA, SUPT5H, CFLAR, SMARCD2, CD2BP2, FLT1, EGF, TJP1, CDK11B, CIB1, IQGAP1, FIP1L1, RPL29, SRSF4, MAPK7, IKBKG, PALLD, HCFC1, COPS7A, CKAP5, CDK1, MST1R, SPTBN1, SCML2, SRPK1, ZNF526, CEP43, FADD, PKM, SRSF10, BAIAP2, MAD1L1, MAP1S, ZNF830, TAOK1, H2AZ1, RXRB, CAMK2A, STK11, CDK18, PRKCB, CD247, RASSF2, LATS1, RUVBL2, KIT, DNAJA1, WIPI2, OFD1, TSC2, PPP4R3A, CBFB, SNRNP70, FGFR3, TRADD, ATXN2L, NUP133, HACD3, ORC5, CPSF3, EGLN3, AP3B1, MLKL, DAB2IP, DNAJB4, THOC1, ERCC3, IRGM, TEAD4, CDK17, IRF5, YAP1, CHTF8, BLM, SAP30, PIK3R1, FOXK2, FLNB, YWHAE, TOM1L1, MAPKAPK5, CRKL, LEO1, HIPK2, GADD45B, NLRP3, BMPR1A, EIF6, XPC, STK17A, CEP135, RSL1D1, GTF2H3, PAK6, CNOT9, DAPK1, STK38L, NR3C1, BET1L, DAPK3, CHP1, CEP19, RBM14, DYRK1A, KMT2D, IRS2, BUB3, SRSF9, HNRNPC, SF3B3, TBL1Y, INCENP, LRRK1, AKT2, CCNB2, MAP2K4, EPHA7, RIPK3, PKN1, TAF15, RBM11, EIF4G1, ANAPC2, HSPA8, E2F8, MALT1, PSMD11, SMARCE1, CHAF1A, SNW1, SH3RF2, COQ8A, RFC3, TLR3, BRSK2, BABAM1, PRKCH, VIM, WASHC2A, RPA2, SH3BP1, CCNH, SMC1A, CAMK1, MCM2, FIS1, KHDRBS1, POGZ, EIF2S1, INS, BIRC5, PLEC, RET, AP3S2, ASCC2, VASP, CDKN1A, HTATSF1, NOD1, PARP1, RSF1, BACH1, COPS5, CFAP410, CTNND1, PIM2, RAB21, E2F4, PHF5A, NELFCD, HDAC3, PAFAH1B1, CTNNA1, DYNC1LI1, ADRM1, SPICE1, NTRK1, SLC9A1, FXR1, XRCC6, TRIM56, SNAP25, MAP2K1, NAP1L5, STK17B, ORC4, HMGA2, ALYREF, PRKCA, PPARGC1A, NUP153, MAP2K7, LIMS1, TYRO3, RAB6A, DTL, SARNP, EIF3G, CDK11A, LIMK1, SRSF12, DSG2, PRPF38A, MICALL1, POM121, IGF1R, HNRNPH2, MDC1, MAPKAP1, TOLLIP, EPHA3, AGT, PPP1CB, NSD1, MYO19, NCK1, CPSF1, TRA2B, NEK2, TARBP2, DPF1, HDGF, MAPK6, TAF6L, FN1, MYH9, LARP1, SMARCA5, STK38, ABI1, SMG5, SRSF2, ABL2, CAMK1D, DNMT3A, TFDP2, PRR5, PNN, RFC1, STK4, LUC7L2, LATS2, KSR1, TIRAP, PMAIP1, PDPK1, MAP3K11, BRD4, STK16, ZNF644, SYNCRIP, WASL, ZCCHC8, HNRNPA3, BLK, DHX9, KAT7, RBL2, PSMB7, PCM1, RBM8A, NR4A1, CDK9, CDC16, CAPZA2, HEXIM2, H3-4, PIM1, HDAC1, DYRK1B, HABP4, WBP4, RAB10, RAI1, EML4, CLK2, PARD3, IGF2BP1, CEP72, DUSP9, ERBB2, RIPK4, SUGP1, XBP1, MAP3K12, MEF2A, FAM20C, CAPRIN1, KRT28, STAG1, MIER1, GADD45G, LYN, EIF2AK4, TAF10, TNIK, TRRAP, MCM7, CDC45, HSPB1, SRPK3, NUP188, SMC4, TAB3, DDB1, SRRM2, MCM5, FYTTD1, RBM17, BUD13, SCFD1, PRPF3, E2F5, INO80, LIMA1, DCLK1, NRG1, METTL3, CUL4A, AP3M1, SORBS1, ACIN1, CFL2, NCKAP1, TGFBR2, IRAK3, YWHAG, DNMT1, CCNT2, CDK13, MYOM1, STYK1, CBX8, WRAP73, RPS6KA5, PRKD1, HSP90AB1, TAF6, MAPK3, MOS, PTK2, SUV39H2, ACTL6A, HNRNPA1, IRAK1, MAP3K7, SON, EHD1, RPL37A, MOV10, CDK2, HSP90AA1, NDEL1, WASF2, CRNKL1, TBK1, U2SURP, GHR, CLTB, SREBF1, PRKAR2B, ATXN7L3, KALRN, CDK6, PRKAR1A, GTF2H1, SQSTM1, MFAP1, YTHDC1, WDR46, AP3B2, ZMYND11, PELP1, ATP2A2, MIEF1, RALY, PPARA, TFAM, CDC7, EIF3F, BMPR2, FOXO3, EPHB2, KSR2, CPSF2, EHMT2, ERN1, KIF2B, DDX42, THOC2, SGK2, RAD23B, RIF1, GSK3A, CDKN1B, BAZ1B, CNBP, EPHA2, MAPK4, JAK2, U2AF2, KMT2B, GOLGB1, RNF2, NELFE, HDAC4, POM121C, TERF2IP, HNRNPA0, FBXO5, BAZ1A, POLDIP3, CWC15, RXRA, SF3A1, SGO1, TLE2, PPIA, SNRPA1, PAK3, PRKCE, CASP8, DPF2, CPAP, BRAF, KRT18, SRSF3, PAXBP1, GPSM2, TPR, ADD1, DSP, CDK4, MDM2, MAPK11, CIRSR, MCM3, TP53BP1, ZNF773, GRK2, PSEN1, LARP7, PYCARD, MED4, DDX54, RBMXL1, NECTIN3, PDS5B, CCNA2, SYMPK, MARK4, NPAT, G3BP2, PFKM, RRAGB, MLST8, MYLK, PRKCQ, KMT2C, EIF5B, CIRBP, CYFIP1, RPS8, DDX39A, E2F7, HNRNPL, HNRNPA2B1, BIRC2, MYO1C, HNRNPA1L2, USP39, NOP2, PFKP, RBMX, HNRNPM, LUC7L3, H1-1, WASHC4, UPF3B, SOCS1, ZAP70, BUB1, GTF2H5, DENND4C, CHEK1, ECT2, HDAC5, JMJD6, LMTK2, TRIM32, SRP72, FLT4, CSNK1D, DHX15, MINK1, TAOK2, PLAGL1, CDC5L, USP7, MAP3K20, SFMBT1, CIITA, BUB1B, MAST4, PPM1H, FNIP1, TFDP1, NEK1, PTK2B, SEH1L, EPHB3, NLRC5, IFI16, FAS, CNOT8, HEXIM1, SPTAN1, H1-0, CKS1B, LIMK2, CSNK2A1, KAT6B, CARD9, ERCC1, CDC20, PTPN13, THRAP3, CDC42BPA, BAD, IGHMBP2, FER, INSR, AHNAK, PRCC, BCL10, TERT, KIF18B, MOK, NEK9, KMT2A, ZNF219, NUMB, TCEA1, SSX2IP, SEC13, CSNK1A1, RRP12, SMARCB1, TOP2A, WWTR1, SF3A2, NCBP1, CCND1, IL1B, CRK, NTRK3, PRKAA2, PPP1CA, PIK3R2, ASCC3, RAB11B, TTK, SGK3, RBM3, PRMT2, YES1, PLK1, FANCD2, SH3BP5L, PTPN11, ATRX, LYAR, RPS6, PPP2R2D, PAK1, MAST3, CNOT10, PLK2, TOP1, CDC25C, FZR1, CDCA8, PKP2, HRAS, ROS1, TAB1, NOC2L, STK39, PAK4, DYRK2, RPL30, TOPBP1, RBM7, SART3, NONO, MYO1D, BCLAF1, CSNK1G2, GFAP, PEAK1, GTF3C2, YY1, UPF1, TLN1, RAD51, TRIM24, EEF2, NSD3, UBE2N, TBL1XR1, GSPT2, TACSTD2, MAP4K1, BCOR, H2AC4, CHAF1B, FGR, MAP3K6, SMARCA1, NCK2, RAB11FIP2, MON1A, RPS6KB2, RPS6KB1, WDR3, GATAD2B, CEACAM1, C1D, HIVEP1, ARRB2, NFKB2, RPS6KA6, AHCTF1, MAPK12, MAPK8, USF1, SCML1, UBC, HMGN1, TCF20, PRKAA1, MAP4K5, ATG14, MSN, MTA2, RFC2, SPTA1, PSMD5, LRRK2, TLK2, PSMD12, ORC6, MAP3K15, HNRNPU, PPP1R3C, GTF3C1, ARHGEF2, SF1, ARID1B, RNF168, PCBD2, THOC7, VIRMA, DBNL, CAMK2B, PDS5A, DSCC1, PRPF6, KAT8, TRPC4, ROCK1, CDK5, SGK1, IRF7, DR1, BRPF3, BMPR1B, PSMA5, RB1CC1, PTBP2, AURKC, MAPRE1, NDE1, WTAP, MAD2L1, PSMB1, LOC102724594, CLK3, NXF2, FOXO1, MAP9, IRF2BP1, TAF5L, MKI67, CEP350, MAGOH, RPS6KA3, AGAP1, KANK2, ILF3, PINX1, ZCRB1, SNAI1, SNRPN, NOD2, ADD3, TEK, DENND4A, AP3S1, RBBP8, MYC, RBL1, TBL1X, PRKACA, MCM4, EPHA4, WIZ, NHERF1, CTR9, MAP2K5, ORC1

Column: mmc5.xlsx-global_SARSCoV2_net_increased_0-Unnamed_2
Genes (1313): FXR1, RNF2, VIM, PML, RBMXL1, AP3B1, PPP4R3A, CWC15, RAD21, CETN2, IL1B, DSG2, PEAK1, TBL1XR1, RIPK1, CUL4A, FOXL2, NDEL1, MTREX, ILK, MAPKAPK5, TRRAP, UTP4, SUPT3H, HMGA2, SRSF2, MIEF1, DR1, RAI1, PFKP, CTNND1, PTK2B, PPP1CB, CEBPZ, RIPPLY3, HNRNPA1L2, KIF18B, MLST8, ZNF264, DDX41, PSMD1, SON, ETS2, SF3B1, TESK2, SMC1A, DCLK1, TAF15, BMPR1A, MLLT3, MKNK2, CDK14, HEXIM1, GHR, H2AC12, SF3B4, PKMYT1, SNRPN, CKS1B, COPS5, SMG8, MAPK10, AKAP13, RBM4, CCND1, LARP1, ING4, PRKD1, KAT8, DUSP1, CDC6, SYMPK, PHF5A, BMPR1B, ETS1, EIF4EBP1, AGAP1, SNAP25, MAP3K10, MED4, MYO18A, RPS6, RPL7, THRAP3, AURKC, ORC5, FOXP3, BAD, TOLLIP, KMT2D, MEPCE, GADD45G, SAMD1, MAP3K2, NOP56, AKT1, DSCC1, PTBP2, MAP4K2, CDK2, FUS, RALY, NLRC5, ASPM, MAP1A, DDX39A, PDE4B, NRK, CDH2, DVL2, EGLN3, PIK3R1, MAP4K4, LYAR, CDK7, HEXIM2, JSRP1, CNBP, HABP4, EPHA4, MYPN, SRSF4, PINX1, AFDN, PSMA5, WNK4, ELOC, PRKCI, BAG4, DAPK1, IRF2BP1, ENTR1, PKM, WTAP, ABL1, PRKAR2A, USF1, LRRK1, RUNX2, RAD1, COPS8, RICTOR, TBL1X, WEE1, BCR, BAG3, USP7, TRIM32, CHTF8, MAP4K1, RTF1, CNOT3, KSR2, ADAM8, H2AX, CCNK, CSNK1A1, FANCD2, RPS20, CENPF, FLNA, H3-4, CDCA8, ORC1, CAB39, PAF1, TP53, TRIM28, NUP160, WASF1, SFPQ, KAT6A, CDC7, GRK3, SPTA1, FANCI, PAK3, PAK6, USF2, MAPT, CASC3, GOLGB1, PDCD4, EIF4A3, EIF2AK2, GSK3B, MAST3, NEK6, MIER1, SGK2, DPF1, TICRR, H4C1, TFB2M, MEAF6, MBD2, GSK3A, TRA2B, BAIAP2, RNF169, WDR3, SORBS1, RBBP7, BRPF3, THOC5, HAUS8, YTHDC1, LRRK2, MAP3K3, TARBP2, HSPBP1, FKBP1B, JUNB, KALRN, CDK4, NR3C1, NUP37, PRKD2, YES1, BYSL, RPS6KA3, LUC7L2, ZMYND11, CDC16, PTPN1, NLRP3, GSPT2, MRE11, STK11, CDC20, ARID1B, TEAD1, NR4A2, YAP1, AP3M2, FMR1, IRF2, NEK5, PRKRA, EPHA5, NSRP1, ATM, DYNLL2, RPL30, PAK4, NSD3, DDX17, ATXN2L, SRSF1, DAB2IP, MOS, RAD23B, WRN, HNRNPC, SRSF9, SUGP1, SNRPA, SPEN, ITPR2, SEH1L, KRT8, TAOK3, RFC5, PLK1, H1-3, JUN, H2AC4, SRSF6, TAF10, STAG1, FGFR3, MDM2, MCM7, BTK, CLK3, APLNR, SNW1, JAK2, MYH10, RUNX1, EPHA8, MLKL, EEF2K, NDE1, ABRAXAS1, GTF3C2, CBX6, ORC3, PPARGC1A, PUF60, ANKRD1, SRPK2, E2F8, HSP90AA1, CEP170, PDGFRB, SUPT16H, SCYL2, POLG2, RARB, PPP1R12A, HNRNPA0, EEF2, NEK11, SKA3, SYNCRIP, GTF3C1, DPY30, RPA2, LAMTOR1, PDS5B, LCK, BMP2K, CCNB2, PRKAR1B, ASH2L, ULK1, NHERF1, RFC4, TAOK1, FGFR1, EIF4G1, DNAJA1, TADA1, BMPR2, KIF11, MYH9, CTNNA1, CAMK1, ZNF219, LMNA, NINL, CSNK1A1L, ERCC1, RUVBL1, MAF, GFI1, AHCTF1, WASF2, CCNE1, NLK, IGF1, KDR, TRIM56, JAM3, PCBD2, CBFB, GIGYF2, NIPBL, SAP30, MAP1S, FER, CHAF1B, NBN, PRPF6, DNAJB1, THOC1, KAT7, CDK1, SNRNP40, SMG7, POLR2G, HIRA, CEP290, LAMTOR4, KMT2B, RBL1, CHEK1, SMARCC1, POU2F1, PRPF3, RERE, H1-5, CNOT11, FLT3, MEF2D, RAP2A, PTPN13, IGF2BP1, TBL1Y, SGF29, DNMT1, DDX23, DYNC1LI1, RBM8A, EIF6, MAP4K3, TNF, BAZ1A, MAPK11, RET, KIT, FAM20C, CLSPN, MCM3, ROCK2, LMTK2, PCBP1, PRKAG2, SNAI1, NCK2, NXF2, WASL, PDS5A, PAXBP1, ATR, PRKCQ, CNOT12, CSNK1G3, PSMD11, GTF2H2, SH3BP1, GMNN, NCOR2, PABPC1, ELK4, SH3BP5L, NOC2L, MELK, LARP7, ACACA, HRAS, SF3B3, PRKCA, BAZ2A, XRCC5, MAPK1, GTF2H1, RFC1, GLYR1, NUP43, NADK, HGF, FAM53C, MTOR, CDK3, NUP107, TDRD3, CSNK2A2, PCM1, TAF5, OXSR1, FIS1, MAP3K20, UHRF1, PSMB3, CPSF3, RAB6A, TADA3, KMT2C, FOXE1, CAMK4, SLAIN2, ANXA1, CIRSR, YWHAB, IRF3, CRKL, CARD9, DYRK2, EPHA1, MAPRE1, CCDC6, ALYREF, ERCC3, SF3A2, PSMB9, KPNB1, USP14, DDX50, TAOK2, CDK13, UTP11, SH3RF2, RPL37A, NUCLEOLIN, NPM1, HNRNPM, SOCS1, CDK18, LIMK2, NAP1L5, TP53BP1, RPL10, LIG4, STK39, DENND4C, RPL14, CDT1, RPL29, TAF5L, ACTL6A, ELL, FLNB, PPM1H, FADD, SHTN1, DYNC1I2, CCNB1, MAP3K1, CDK20, HDAC10, RPS6KA2, MYOT, SNRNP200, CHAF1A, STK4, PRMT2, IQGAP1, MAPK13, EGFR, E2F4, MYLK, SRPK3, SSRP1, E2F5, CEACAM1, MET, FN1, RBMX, MARK3, SUPT4H1, HNRNPD, RBBP5, CHP1, RIPK4, CKAP5, DSC2, GATA1, SRRM4, SP100, MAP3K12, CPSF2, ATRX, PSMD12, BET1L, CLK2, NOD2, IKBKB, PPP1R12B, KDM5C, EGF, PPARA, LIG3, CSK, RAD9A, NFIB, C2CD5, MAP3K6, CARD11, TRPS1, ZAP70, NPAT, SHROOM3, BPTF, EIF4ENIF1, SYK, FIP1L1, ERBB2, CDC42BPB, GADD45B, RPS6KA1, RBM4B, ANAPC2, EIF2AK4, MYBBP1A, HNRNPK, PPIA, FGR, NSD1, ASCC3, CCNT1, TAB1, HDAC1, CDH1, PCK1, IRAK3, FZR1, IRAK4, NCOA3, SRP9, MYO19, PSMD13, RBM14, LMTK1, PRDM5, PCBD1, LOC102724594, KAT2B, PASK, PAGR1, CTR9, PIM2, CEP72, BRPF1, PRPF4, UPF1, MED26, HSF1, DUSP9, BCLAF1, PRKAR1A, FXR2, BRAF, GPKOW, E2F1, ASPH, RB1, BRCC3, TYRO3, APP, DISC1, CNOT2, MAP3K5, PBK, SPTBN1, NEK4, MECP2, TERF2IP, AURKB, DPF2, FOXK2, NUP188, FOXO3, ZNF830, PRKCE, CDK11A, TIPIN, TBX5, WDR43, CD2AP, IFI16, HDAC5, AP3B2, EIF5B, CCNE2, IRF2BPL, ARAF, EPHA3, TAB2, CFLAR, NUMB, TCEA1, SFMBT1, TLK1, RPS6KA4, DAPK3, SLC9A1, U2SURP, NOD1, GRB2, WAPL, ALK, NR4A1, ARPP19, RAC1, PIM1, TELO2, NFKB2, MALT1, POM121C, BAIAP2L1, SP3, PSMB7, CTTN, KIF2B, AURKA, CFL1, TAF9, TLR3, NUP133, TEX10, ILF3, VPS26B, CASP8AP2, SPTB, CCNA2, XPC, HNRNPUL1, STK17B, IRGM, ARID4A, TIA1, ERBB3, MAPK7, AXIN1, MAPK8, CHD3, ATG14, SHC1, PELP1, C1D, BCL10, RBM11, DBN1, RFC3, ING5, CDK12, G3BP2, CAMK1D, SMARCA1, ZC3H7B, SGO1, PIK3R4, TRAF2, USP22, PKP2, PSEN1, ULK2, GRK2, CHTF18, POGZ, TERT, SNRPA1, PSMD6, CEP43, WNK3, HSPA1A, LATS2, MAP3K8, IRAK2, PRR5, VCL, MYC, KLF13, CDC45, NUP93, PHLDB2, DDB1, METTL14, KRT18, COPS7A, TACSTD2, MAP2K1, CDC42, DBNL, CNOT8, FES, TESC, RBM3, RNMT, E2F7, INSR, OFD1, TJP1, STAG2, STK3, SUMO2, MIER3, HMGA1, MARK1, SCML2, PTK2, NEK7, ZWINT, CRK, PRCC, MAPKAPK2, PSMD5, SCFD1, SRSF10, MCM2, MAST4, MAP2K3, TESK1, FOXK1, TNIK, CDC5L, TBC1D5, DYRK1B, HIPK2, H1-2, YY1, NECTIN3, STYK1, CDK10, YBX1, NTRK1, MON1B, CDKN1A, CDC25C, IRF5, PPP1CA, PHC3, KIFC1, TFDP2, PRKAA2, MBD3, CDCA5, CHEK2, MOV10, RAB3IP, TBK1, MCM5, BMX, TXK, WWTR1, FAS, XRCC6, ADRM1, PSMA2, RYR2, MERTK, AXL, PSMA7, LATS1, EHMT2, MASTL, DYNC1LI2, KHDRBS1, BACH1, MAP3K21, OPTN, PRKACB, MAP2K5, STK38, TRIM24, MAD1L1, BUB3, EEF1G, H1-1, SRRM1, RARA, EXOSC1, BIRC2, ANXA2, PCNT, EIF2S1, CLASP1, RACGAP1, H1-6, RASSF2, ZNF578, HSPB1, MAPK6, ADD3, HACD3, SMC4, RFC2, BRD1, NOP2, YWHAE, RAD51AP1, SPTAN1, MAP3K7, MAPK12, MAIP1, GTF2H5, RPS6KA6, CNOT6L, ACACB, MSN, NCBP1, NONO, CEP350, MACF1, ARHGAP35, RRAGB, TEAD4, SNRNP70, TAL1, DENND4A, TTK, PTPN11, EIF4A2, PSMD7, SF1, ORC6, BET1, PIP4K2A, PRKCZ, BUB1, CAPZA2, DYNLL1, CCNH, TOPBP1, PCSK9, RXRA, PSMC1, CDK17, NELFA, SOX9, EZH2, MAD2L1, RNPS1, H2AZ1, SART3, MAPK14, RAB11B, AHNAK, RAD51, UBC, SGK3, KMT2A, SREBF1, PSPC1, PRKCH, MKI67, WASF3, EHD1, HDAC7, SRPK1, GFAP, EREG, AKT2, PAK1, VIRMA, FUBP3, AP3S1, RNF168, CDKN1B, EIF4E, IKBKG, RBL2, ORC4, MAP2K7, SMARCA2, NUP98, CPAP, HIPK4, IGHMBP2, MAST2, SSX2IP, NAP1L4, TOP1, NUMA1, BAZ1B, MST1R, TAF9B, DDX54, STK26, HCLS1, CD2BP2, EIF3F, NEK2, ARRB1, CDK16, SPIDR, HNRNPA2B1, TFAM, MARK2, DNMT3B, METTL3, RAPGEF1, THOC2, ROCK1, SMARCE1, CKS2, USP39, PCNA, MYO5C, AP3M1, DYNC1H1, SMARCB1, PPP2R2D, MSL3B, FRK, TTN, CNOT6, HMGN1, MTA2, HDAC2, RAF1, CHUK, PRKACA, TIMELESS, WNK2, FYN, PRKACG, RRP1B, ZNF638, TCAP, DYRK1A, CEP78, PSMB4, MDC1, PRKAR2B, TEC, JMJD6, STK16, BLM, CIB1, IRS1, CDK5, NHLH1, MAP4K5, DCTN1, PLK2, BABAM2, NELFCD, RAB11FIP2, PRKCD, MARK4, HNRNPA3, CYFIP1, RBM10, SGK1, ACTR5, BICD2, MAPK3, CUL4B, PSMB1, PRPF38A, WBP4, ECT2, MAP3K4, TAF6L, PIK3R2, ATP13A2, BLK, ABLIM1, UPF2, CBX8, HNRNPA1, ADD1, RB1CC1, ERBB4, NDC80, OGT, RPS11, NUP35, RRP12, U2AF2, TRA2A, HSPA8, CDC42BPA, PPP1R2, LIMK1, PIM3, INS, BCOR, CAMKK1, CAMK2G, TADA2B, MICALL1, ROS1, MAP2K6, EP300, PFKM, MOK, HCK, MTDH, ATXN7L3, ARHGAP21, ELAVL1, TLK2, TRADD, ACIN1, TIRAP, SF3A1, MDM4, H2AC11, MYO1C, PLEKHA2, PRKD3, NUP153, FOSL2, TLE3, UPF3A, PSMD3, ATP2A2, HCFC1, ERBIN, WDR5, PRKCB, PLEC, RBX1, MYO1D, BIRC5, STK25, PRKAG1, TOP2A, HDAC4, ZCRB1, STK38L, ZNF773, CBL, ABI1, CEP135, PTK6, CSNK2A1, ESR2, TSC2, ROR2, NEK9, BUD13, RHOA, NCOR1, UBASH3B, BAG2, CPSF1, NEK1, VASP, H1-0, SHANK3, DTL, SRRM2, SRSF3, SQSTM1, LAMTOR2, CEP131, SUV39H2, GTF3C5, ODF2, RPS6KB2, TRIM5, YWHAG, TFDP1, SRC, U2AF1, RSF1, CDK8, MIER2, LYN, MEF2A, DNAJB4, TEAD2, CSNK1E, RPS6KA5, HUS1, RPL27, APC, AKAP8L, TPM3, FOXO1, UTP15, SS18, PPM1J, TLN1, AGT, TRPC4, NEDD9, RIF1, CRNKL1, VPS26A, WASHC2A, FLT4, RBBP8, SEC13, PSMB2, RPL34, NTN1, RSL1D1, SENP3, EIF3G, CCAR2, LUC7L3, MFAP1, CENPE, ATXN2, BUB1B, SPICE1, PNCK, DDX42, HSP90AB1, CLTA, PAK2, CFL2, TAF12, RAD50, MAGOH, HNRNPU, CSNK1D, ARHGEF2, TOM1L1, MAPK9, MCM4, DHX9, SF3B6, CREB1, POLR2A, PDPK1, SND1, SEC22B, MAP3K13, RPTOR, BRCA1, RBM17, PYCARD, SMARCD2, HTATSF1, MED20, PRKDC, DNTTIP2, CREBBP, MTA3, CDK9, CSNK1G2, TOP2B, DSP, WIPI2, TMOD1, CDC37, SRSF12, EPRS1, H1-4, GTF2H4, CAMK2D, ACTR8, ARID1A, PALLD, MAPKAP1, CD247, ERN1, CAMKK2, NRG1, IRS2, RXRB, CSNK2B, DAXX, POLDIP3, MAP2K2, MAGI2, OBSCN, INO80, UBE2N, ORC2, CAMK2B, KANK2, ARRB2, PRKAA1, NCK1, PPP1R3D, FGFR4, IGF2BP3, EIF1AY, MKNK1, RPS6KB1, CIITA, NELFE, RPS24, CD28, EEF1B2, IFT54, SUPT5H, SF3B2, TXNL4A, H2AC14, EDN1, VPS29, HNRNPH2, PMAIP1, CCNT2, MAP2K4, RBM7, EPS8, PNN, VRK2, GTF2H3, EPHA2, RAPGEF2, PARD3, HDAC3, MAPKAPK3, WRAP73, LIMA1, PSMD4, PPP1R9A, ZBTB7A, RIPK3, TAB3, IGF1R, SCYL1, CDKN2A, NFIC, FYTTD1, WIZ, EPHB2, FNIP1, TPR, ATG13, ASF1B, CAPRIN1, SYNPO, SARNP, STK24, STK17A, PAFAH1B1, ENSA, VPS28, FGF19, BRMS1, PKN1, HDGF, CLK4, EIF2AK3, RMI2, LIG1, CAMK2A, LIMS1, DDX3X, ERRFI1, RUVBL2, KSR1, ZNF557, PARP1, RIPK2, UPF3B, MAPK4, CDK6, NELFB, INCENP, LAMP1, KIF13B, VRK3, CDK11B, TBP, SMC3, MAP3K11, CSNK2A3, MAP1B, BABAM1, MATR3
